Paper: PMC4421845
Gene lists read by software from the paper's tables and supplementary files (Rummagene). Names were converted to human gene symbols, whatever the organism studied; row order is not kept.

Column: ncomms7966.nxml--Genes_with_coordinated_transcription
Caption: (Fig. 7d). Thirteen gene regions (indicated with a single asterisk in Fig. 7d and **Table 1**)  Gene sets with or without coordinate regulation of ncRNAs and mRNAsGene symbolERBB2BRD8SLC12A5CLN3SIDT2DBNDD1CASP14ESRP2TUBG2CYP1A1VPS28APH1AMFSD10Average length
Genes (12): SYNPO2, AVL9, ATIC, USP34, RERE, KYNU, ESR1, AHNAK, SDK1, SYTL2, LRBA, CCDC50

Column: ncomms7966.nxml--Unnamed_2
Genes (13): BRD8, APH1A, SLC12A5, CLN3, ESRP2, ERBB2, SIDT2, TUBG2, CASP14, CYP1A1, DBNDD1, SLC75A1, VPS28
